Source: Rummagene, which extracts columns of genes from supplementary tables. Genes are given as human symbols even where the study used another organism, and not in the table's order.

Genes (11): S100A10 ANXA2 FER1L6 AHNAK2 ACTN1 CACNA1S CAV1 MYOF ZNF280B PDAP1 AHNAK
Column: MGG3-10-e2012-s001.xlsx-Supplementary_Table_1-Supplementary_Table_1_Potential_direct_interactors_of_ANKAK2_detected_by_the_STRING_database_https_string-db_org; MGG3-10-e2012-s001.xlsx-Supplementary_Table_1-Unnamed_1
Caption: we have found that ANHAK2 interacts directly with 10 proteins (see Figure 4, Table **S1**)  Table S1  Click here for additional data file

Paper: PMC9482394
